Source: Rummagene, which extracts columns of genes from supplementary tables. Genes are given as human symbols even where the study used another organism, and not in the table's order.

Genes (48): PCARE, CRADD, C3, DEAF1, DPY19L1, MUC21, METTL8, SHROOM3, PLA2G12B, PREX1, ZNF827, POLR3E, FOXK1, SFSWAP, ZNRF2, SPSB1, RALGAPA2, AATF, SLC44A4, HDAC4, ITPR3, KRI1, TRAM2, FOXK2, VARS1, NEBL, TOP1MT, VAC14, SIK3, MRM3, JPH3, CEP19, FER, LRRC25, TGM1, TMED6, ERICH1, RALB, HORMAD2, PARD3, ARHGEF16, DCPS, STN1, CNN3, SHANK2, ZHX2, ZNF428, EXT1
Column: Table_1.XLSX-TableS1-UCSC_RefGene_Name
Caption: features. The annotations of the 113 methylation features based on GPL135343 are provided in **Supplementary Table S1**  The annotations of the 113 methylation features  Click here for additional data file

Paper: PMC7019569
